Paper: PMC6699924
Source: Rummagene, which extracts columns of genes from supplementary tables. Genes are given as human symbols even where the study used another organism, and not in the table's order.

Column: v1.xml-Table_1-Gene
Genes (18): CCNB2, PRRX1, COL1A1, DCN, EGR1, MKI67, H4C14, JUN, THY1, ATF1, EGR3, GAPDH, FOS, FOSB, SP1, CD44, EGR2, COL3A1
